Paper: PMC10050319
Source: Rummagene, which extracts columns of genes from supplementary tables. Genes are given as human symbols even where the study used another organism, and not in the table's order.

Column: 41419_2023_5715_MOESM12_ESM.docx-0-Name
Caption: Biosystems, USA. The primer sequences used in this study were shown in Supplementary Table **S2**  Supplementary Table S2
Genes (5): CIC, DDX23, GAPDH, SETD1A, ZNF777
